Paper: PMC12218858
Gene lists read by software from the paper's tables and supplementary files (Rummagene). Names were converted to human gene symbols, whatever the organism studied; row order is not kept.

Column: 41598_2025_5227_MOESM1_ESM.xlsx-S1-Table_S1_645_differentially_expressed_genes
Genes (638): ABCA4, ABCA8, ABCC3, ABI3BP, ABLIM3, ACADL, ACE2, ADAM28, ADAM8, ADAMDEC1, ADAMTS1, ADAMTS8, ADCY8, ADGRF1, ADGRG6, ADH1B, ADH1C, ADM, ADM2, ADORA3, ADRB1, AFP, AGER, AGPAT4, AGR2, AHSG, AIM2, AJAP1, AKAP12, AKR1B10, ALAS2, ALB, ALDH1A2, ALPP, ANKRD1, ANPEP, ANXA10, APOA1, APOA2, APOB, APOC3, AQP3, ARHGEF10, ARID3B, ARL14, ARSL, ASGR1, ASGR2, ASPM, ASPN, ATP10B, ATP1A2, ATP1B1, ATP6V1B1, AXL, B3GNT3, BANK1, BATF, BBOX1, BCHE, BCO1, BCOR, BDNF, BEX1, BHMT2, BIK, BMP4, BPNT1, BRDT, BSPRY, BTBD2, C14orf132, C1QA, C1QB, C1S, C1orf115, C1orf21, C3AR1, CA2, CA4, CACNA2D2, CAMK2N1, CAPG, CAV1, CAVIN1, CBFA2T3, CBLC, CBR1, CCDC102B, CCDC106, CCL13, CCL18, CCL19, CCL22, CCL4, CCL7, CCL8, CCN5, CCND2, CD14, CD163, CD19, CD209, CD24, CD27, CD4, CD72, CD74, CD79A, CD79B, CDC50B, CDCP1, CDH13, CDH15, CDH17, CDH19, CDH3, CDK6, CDKAL1, CDKN2B, CEACAM1, CEACAM5, CEACAM6, CEP55, CFAP70, CFB, CFD, CHI3L1, CHIT1, CHL1, CHRM3, CILP, CKM, CLDN10, CLDN3, CLDN4, CLDN7, CLEC4A, CLEC5A, CLIC3, CNGA3, COL10A1, COL11A1, COL17A1, COL1A1, COL3A1, COL4A5, COL5A2, COL9A3, COMP, CORO2B, COXFA4L2, CP, CPB2, CPD, CRABP2, CRLF1, CRTAM, CRYM, CSF1R, CSPG4, CST1, CST2, CTNNAL1, CTSE, CTSK, CTSS, CX3CR1, CXCL10, CXCL11, CXCL13, CXCL14, CXCL9, CXCR6, CYBRD1, CYP1B1, CYP24A1, CYP27B1, CYP2J2, CYP3A5, CYP4B1, CYP4F12, CYTL1, DCT, DDAH1, DENND2A, DENND2D, DHRS2, DLG4, DLK1, DNAJC12, DNAJC3, DPP4, DPPA4, DPYSL2, DSC2, DSG2, DUSP9, EAF2, EDN2, EDNRB, EEF1A2, EFNA4, EGFL7, EHF, ELF3, ELMO1, EML1, EMP3, ENC1, ENTPD1, ENTPD3, EPHB3, EPHX1, EPN3, EPS8, ERC2, ERMAP, ERO1A, ETV4, F10, F13A1, F2RL1, FABP1, FABP4, FAM107A, FAM76A, FAP, FBXO17, FCER1G, FCGBP, FCGR2B, FGD6, FGFR3, FGFR4, FGL2, FHL1, FKBP11, FLNC, FMO1, FMO5, FNDC4, FOLR2, FOSB, FOXC2, FOXD1, FOXF1, FOXF2, FRK, FRZB, FST, FUCA1, FUT2, FUT3, FXYD1, GALNT14, GALNT6, GATA2, GATA3, GCNT3, GFPT1, GFRA3, GFUS, GINS2, GJC1, GNG11, GNRH1, GPC3, GPC4, GPC5, GPM6B, GPR171, GPR18, GPR37, GPR87, GPRC5C, GPX2, GPX3, GREB1, GREM1, GSTM3, GYPE, GZMA, GZMK, H2BC5, HABP2, HACD1, HAS2, HBE1, HBZ, HEY1, HHLA2, HIC2, HIGD1B, HKDC1, HLA-DMB, HLA-DOB, HLA-DPA1, HLA-DPB1, HLA-DQB1, HLA-DQB2, HLA-DRA, HLA-G, HMGA2, HMGB3, HNF4G, HOXA2, HP1BP3, HPD, HPSE, HS3ST1, HSD17B1, HSPB6, HTR2B, HYAL1, ID1, ID3, IFI27, IFI44L, IGFBP1, IL2RA, INAVA, INSIG1, IRF6, ISG15, ITGA5, ITGAM, ITGBL1, ITIH3, ITM2A, ITPKA, ITPKB, KCND2, KCNK1, KCNK3, KCNK5, KCNN4, KCTD3, KDELR3, KIAA0408, KIF1C, KLF4, KLF5, KLK11, KLRB1, KRT15, KRT16, L1TD1, LAD1, LAMB3, LAMC3, LCAT, LCN2, LDB2, LDLR, LGALS3BP, LGALS9, LGR4, LRP2BP, LRRC31, LRRC36, LTB, LTC4S, LTF, LY75, LY96, LYL1, MAGEA12, MAGEA6, MAL, MALL, MAOB, MAP3K13, MAP9, MAPK13, MAST1, MATN3, MCOLN3, MDK, MDM4, MET, MFAP4, MLANA, MME, MMP1, MMP10, MMP11, MMP12, MMP13, MMP15, MMP7, MMP9, MN1, MNDA, MS4A3, MS4A6A, MSMB, MSX1, MT1M, MUC13, MUC4, MXRA5, MYB, MYC, MYH3, MYOC, MYOM2, NAALAD2, NANOG, NASP, NCAPH, NDRG4, NEDD4L, NELL1, NES, NFE2, NFIX, NLGN4X, NMNAT2, NMU, NPDC1, NPL, NPY1R, NQO1, NR2F1, NTS, NXF3, OAS1, OAZ3, P2RY14, P2RY6, P3H2, PAEP, PAFAH1B3, PAK1, PAK6, PCOLCE2, PCP4, PDE2A, PDE5A, PDE8B, PDGFRL, PDK4, PDZK1IP1, PEG3, PGC, PHC1, PHGDH, PLA2G4A, PLA2G7, PLAAT4, PLAU, PLEK2, PLP1, PLPP2, PLS1, PLTP, PODXL, PODXL2, PON3, POSTN, POU2F3, PPARG, PPARGC1A, PPP1R14D, PSENEN, PTGES, PTGFR, PTK6, PTPRCAP, PTX3, PVALB, PYCR3, PYGB, RAB15, RAB25, RAB38, RADX, RAMP1, RAMP3, RAPGEF1, RAPGEF3, RARRES1, RASIP1, RAVER2, RBM17, RBP4, RGS1, RGS11, RGS17, RHBDL1, RNASE1, RNF39, RNF43, ROBO3, RPL39L, RUSC2, RYR1, S100A11, S100A14, S100A2, S100A3, S100A4, S100A9, S100P, SACK1E, SALL1, SCARB1, SCG5, SCGB2A1, SCIN, SDS, SEC24D, SEMA3B, SEMA6A, SERPINB2, SERPINE1, SFN, SFRP1, SFRP4, SGCG, SH3GL2, SHARPIN, SIRPG, SIX1, SLAMF7, SLAMF8, SLC12A8, SLC14A1, SLC2A3, SLC2A5, SLC2A6, SLC34A2, SLC39A4, SLC44A4, SLC6A15, SLC6A4, SLC9A7, SLCO1B3, SLCO4A1, SMAD6, SMPDL3A, SMPDL3B, SNCAIP, SOCS2, SOSTDC1, SOX10, SPINK1, SPINK5, SPINT1, SPINT2, SPP1, SPTBN1, SRPX, SSR4, SSTR1, ST14, ST3GAL5, ST6GALNAC2, STARD8, STAT1, STC2, STEAP1, STK39, STYK1, SULF1, SYDE1, SYNPO2L, TAL1, TBX2, TBX3, TCEAL2, TCN1, TDO2, TDRD1, TEAD4, TESC, TF, TFF3, TFRC, TGFA, TGFBR3, TIMM22, TIMP1, TLR2, TLR7, TM4SF4, TMC5, TMEM100, TMEM156, TMEM176A, TMEM62, TMOD1, TMOD3, TMPRSS4, TNFAIP6, TNFRSF10D, TNFRSF17, TNFRSF21, TNFSF13, TNNC1, TNNI2, TOP2A, TRABD, TREM2, TRHDE, TRIB2, TRIM2, TRIM58, TSPAN1, TSPAN7, TSPYL5, TTLL7, TUBB1, TUBB6, TYROBP, TYRP1, UCHL1, UGT8, UPK3B, USP49, VCAM1, VCAN, VIP, VIPR1, VPREB3, WASF3, WFDC1, WFDC2, WIF1, ZAP70, ZDHHC14, ZIC3, ZNF135, ZNF471, ZNF529, ZNF750, ZNF83

Column: 41598_2025_5227_MOESM1_ESM.xlsx-S2-Table_S2_493_genes_included_in_the_red_module_of_the_WGCNA_analysis
Genes (488): A4GALT, AANAT, ABAT, ABCB1, ABCB9, ABCG2, ABHD11, ABLIM3, ACE2, ACOT11, ACP6, ACSM3, ACTA2, ACTC1, ACTG2, ADAMTS1, ADGRA2, ADGRL3, ADM2, AEBP1, AKAP12, ANGPT1, AOC3, AOX1, APOLD1, ARHGAP28, ARID5B, ASB4, ASPA, ASTN2, ATP13A2, ATP6V0E2, ATXN1, B3GAT1, B3GAT3, BCAS4, BCHE, BCL11A, BCL9, BCO1, BDH1, BGN, BICDL1, BMP4, BMP6, BMPR2, BRDT, BSPRY, C11orf71, C14orf132, C14orf93, C1orf50, C7, C8A, C8G, CACNA1E, CALCRL, CALD1, CAMK2N1, CAP2, CAV1, CAVIN3, CBARP, CCHCR1, CCN1, CCN2, CD36, CD93, CDC42EP2, CDH12, CDH13, CDH5, CDK5R2, CDKN1C, CDKN2B, CDO1, CEP70, CFH, CHRM5, CHST3, CHST7, CLDN5, CLEC1A, CLIP3, CLSTN2, CNGA1, CNN1, CNTN2, COL13A1, COL14A1, COL16A1, COL4A1, COL4A2, COL8A1, COLEC11, COQ8B, CORO2A, COX7A1, COXFA4L2, CPA3, CPLX2, CPT2, CRISPLD2, CRYAB, CST6, CTSG, CXCL12, CYP2J2, DBF4B, DCAF1, DCHS1, DCN, DCXR, DDR2, DDX31, DEPP1, DGCR6L, DHTKD1, DIP2A, DKK2, DKK3, DNASE1L3, DOC2A, DPM3, DPT, DPYSL3, DYSF, DZIP1, ECM2, EDIL3, EDNRA, EDNRB, EFEMP1, EFEMP2, EFNA4, EFNB2, ELAVL4, EMCN, EML1, EMP1, EN2, ENTPD6, EPB41, EPB41L2, EVC, EYA4, F10, F3, FABP4, FAH, FAM124B, FASTKD4, FBLN1, FBXL8, FBXO2, FCHSD2, FCN3, FEZ1, FHL1, FILIP1L, FLT1, FMO3, FMOD, FOXB1, FOXF1, FOXF2, FOXI1, FOXL2, FRZB, FSTL4, FXYD6, GABRB3, GAL3ST1, GALE, GAS6, GCM1, GDAP1L1, GFI1B, GGCX, GHR, GJA4, GJA5, GJC1, GLI1, GNG11, GPM6A, GPM6B, GPR15, GPR4, GRK5, GUCY1A1, GUCY1A2, GUCY1B1, GYPE, HABP4, HAND1, HAS1, HAVCR1, HDHD3, HEATR3, HEG1, HEPH, HEY2, HIGD1B, HIRA, HKDC1, HOMER2, HOXA2, HOXA4, HOXA5, HRK, HSD3B2, HSPA2, HSPB2, HTR1E, ID2, ID3, IFT54, IGF1, IGFBP4, IGFBP7, IKZF2, IL12A, IL17RB, IL18R1, IL33, IL33R, IQCC, ITGA7, JAG1, JAM2, JAM3, KCNJ1, KCNJ8, KCNMB1, KCNN3, KCNQ2, KCNQ3, KERA, KLF10, KLHL4, KLK2, KPTN, KRT24, KRT5, LAMA2, LAMA4, LAMC2, LAS1L, LBH, LDB2, LECT2, LEFTY1, LHFPL6, LHX6, LMCD1, LMO4, LMOD1, LMTK2, LRP1, LRRC32, LSAMP, LTBP1, LTBP2, LTC4S, LUZP1, MACO1, MAN1C1, MATN3, MBNL3, MCAM, MED25, MEF2C, MEIS1, MEOX1, MEOX2, METTL2B, MLLT1, MME, MMP8, MMRN1, MMRN2, MON1B, MOXD1, MPDZ, MPZ, MRC2, MRPL41, MRPS18B, MS4A2, MTTP, MVD, MXRA7, MYEF2, MYH10, MYH11, MYH8, MYL9, MYLK, MYOC, NAALAD2, NAV3, NDN, NDST4, NES, NLE1, NOTCH4, NOVA1, NPAS1, NPR3, NPTX1, NR2F2, NRP1, NTF3, NUAK1, NUP188, OGN, OLFML1, OLFML2A, OLFML3, OPRK1, OR10H1, P2RY1, PALLD, PCDH12, PCDH17, PCDHA5, PCDHB12, PCSK1N, PCSK5, PDE1A, PDE2A, PDGFRA, PDGFRB, PDLIM2, PDLIM3, PDZRN3, PEX6, PHAF1, PITPNM1, PKIG, PLA2G2A, PLA2G4C, PLA2G5, PLCL1, PLN, PLPP1, PLPP2, PLPPR4, PLSCR4, PLVAP, PMP22, PODXL, POLL, PPEF2, PPP1R14D, PRELP, PRKCH, PRM1, PROS1, PRRC1, PRRG4, PTGDS, PTGER1, PTGIR, PTGIS, PTGS2, PTK6, PTPRB, PTPRD, PYGB, RAMP2, RARRES2, RASAL2, RASL12, RBKS, RDH16, RGS13, RGS16, RGS5, RHBDL1, RIN2, RNF186, RNF43, RPS8, RPUSD2, RUSC2, S100A1, S100A3, SCARA3, SCN3B, SCN8A, SCRN1, SDC2, SEC14L1, SELP, SEMA5A, SERPIND1, SERPING1, SHARPIN, SIX1, SIX3, SLC16A10, SLC16A8, SLC18A1, SLC18A2, SLIT2, SLIT3, SMAD7, SNCAIP, SNCB, SNRK, SOX17, SOX18, SOX5, SPA17, SPARCL1, SPOCK2, SPON1, SPTBN1, SPTBN2, SRPK3, SRPX, SSBP2, ST14, STAB1, STAB2, STARD13, STOM, STON1, SUSD6, SV2B, SYMPK, TACC1, TAGLN, TBX3, TCF4, TEK, TEP1, TFAP2C, TFAP4, TGFB3, TGFBR1, TGFBR2, TGFBR3, THBD, THBS1, TIE1, TIMP3, TLL1, TMEM100, TMEM143, TMEM47, TNS3, TPM1, TPM2, TPSB2, TRAF2, TRHDE, TRIB2, TRMU, TRPM8, TSPAN2, TSPY1, TTLL7, TUBA1A, TUBB1, TUBB6, UCN, UCP1, UNC5C, UPK3A, VASH1, VGLL3, VWF, WDR25, WDR4, WDR46, WNT2, WNT7A, ZFPM2, ZNF408, ZNF423, ZNF484, ZNF532, ZNF787, ZNF81, ZNRF4

Column: 41598_2025_5227_MOESM1_ESM.xlsx-S3-Table_S3_66_shared_genes
Genes (65): ABLIM3, ACE2, ADAMTS1, ADM2, AKAP12, BCHE, BCO1, BMP4, BRDT, BSPRY, C14orf132, CAMK2N1, CAV1, CDH13, CDKN2B, COXFA4L2, CYP2J2, EDNRB, EFNA4, EML1, F10, FABP4, FHL1, FOXF1, FOXF2, FRZB, GJC1, GNG11, GPM6B, GYPE, HIGD1B, HKDC1, HOXA2, ID3, LDB2, LTC4S, MATN3, MME, MYOC, NAALAD2, NES, PDE2A, PLPP2, PODXL, PPP1R14D, PTK6, PYGB, RHBDL1, RNF43, RUSC2, S100A3, SHARPIN, SIX1, SNCAIP, SPTBN1, SRPX, ST14, TBX3, TGFBR3, TMEM100, TRHDE, TRIB2, TTLL7, TUBB1, TUBB6
